Gene lists read by software from the paper's tables and supplementary files (Rummagene). Names were converted to human gene symbols, whatever the organism studied; row order is not kept.

Genes (5): CHRDL1 NOTCH2 PIK3R1 SH3PXD2B ZNF469
Column: 12886_2019_Article_1133.nxml--Unnamed_2
Caption: to anterior megalophthalmos. However, no known or newfound related gene mutations were found (Table **4**)  Genes and systemic diseases associated with anterior megalophthalmos and megalocorneaGeneCHRDL1SH3PXD2BNOTCH2PIK3R1ZNF469

Paper: PMC6543662
